Paper: PMC4943296
Gene lists read by software from the paper's tables and supplementary files (Rummagene). Names were converted to human gene symbols, whatever the organism studied; row order is not kept.

Column: f1000research-5-10762.nxml--Kinase
Caption: for therapeutically important classes: EGFR, CDK2, ROCK2, MAPK14 and PI3K (class I catalytic) ( **Table 4**)  Important aspects about the selected targetsEGFR*CDK2ROCK2MAPK14PIK3CAPIK3CBPIK3CDPIK3CG
Genes (7): ROCK2 PIK3CG PIK3CD PIK3CB CDK2 MAPK14 PIK3CA
